Source: Rummagene, which extracts columns of genes from supplementary tables. Genes are given as human symbols even where the study used another organism, and not in the table's order.

Genes (7): QPCT, DYM, CALCA, PC, MB, ERMAP, DCX
Column: 41597_2025_4928_MOESM1_ESM.pdf-0-FB

Paper: PMC12003776
